Paper: PMC9628895
Gene lists read by software from the paper's tables and supplementary files (Rummagene). Names were converted to human gene symbols, whatever the organism studied; row order is not kept.

Column: jmb-32-6-709.nxml--Gene
Caption: qPCR was performed according to the manufacturer’s instructions (Applied Biosystems, USA) using the primers (**Table 1**)  The gene-specific primers used in this studyIL-4IL-5IL-13IL-1βTLR2TLR4TLR5TLR6TLR9NLRP3GAPDH
Genes (10): GAPDH, IL13, IL4, IL5, NLRP3, TLR2, TLR4, TLR5, TLR6, TLR9
